Paper: PMC9207358
Gene lists read by software from the paper's tables and supplementary files (Rummagene). Names were converted to human gene symbols, whatever the organism studied; row order is not kept.

Column: CAS-113-2097-s001.docx-4-Gene_symbol
Caption: Detailed information is provided in **Supporting Information**  Supplementary Material  Click here for additional data file
Genes (36): ACVR2B, ANKRD49, ANKS3, ARRDC3, ATF3, CAPN10, CASP8, CLPX, COX19, DNAJB12, DNAJB2, GJC1, IL24, ILRUN, JMY, KDM3B, L3MBTL1, MCC, MED10, NAA11, PDRG1, PER1, RTL10, RYBP, SLC16A14, SMN2, TAF1, TAF1D, TAPBP, TCF20, ZBTB5, ZFAND2A, ZNF302, ZNF322, ZNF786, ZNF844
